Paper: PMC4944544
Source: Rummagene, which extracts columns of genes from supplementary tables. Genes are given as human symbols even where the study used another organism, and not in the table's order.

Column: CBM-13-2-226.nxml--Molecular_target
Caption: **Table 1**  Molecular aberrations defining administration of approved targeted agents in different solid tumor diagnosesER and/or PgRIHC FISHKRASHER2KITEGFRFISHBRAF
Genes (6): SH3PXD2A ERBB2 EGFR BRAF KIT KRAS
